Paper: PMC9518054
Source: Rummagene, which extracts columns of genes from supplementary tables. Genes are given as human symbols even where the study used another organism, and not in the table's order.

Column: ijerph-19-10466.nxml--Sampling_Source
Caption: (n = 19; 41%) cisterns, as well as P (n = 16; 30%) samples (**Table 2**)  Total number (percent) of water samples positive for C. jejuni and C. coli in pre- and post-treatment DWDS of two First Nations communitiesCommunity BSWTPTPCPCCCFSP
Genes (5): CFTR CP OCA2 TBXT TFF2
